Paper: PMC7982650 (part 6 of 45)
Source: Rummagene, which extracts columns of genes from supplementary tables. Genes are given as human symbols even where the study used another organism, and not in the table's order.

Column: Data_Sheet_2.xlsx-Table_S4-Unnamed_8
Caption: (Ishigaki et al., 2020). The details of the two GWAS data are provided in **Supplementary Table 1**  Click here for additional data file
Genes (2016): ABCE1, ABI1, ABI3, ABL2, ABR, ABRACL, ACER3, ACP3, ACP5, ACRBP, ACSF3, ACTB, ACTG1, ACTMAP, ACTR2, ACTR3, ADA, ADA2, ADAM17, ADAM19, ADAM28, ADAM8, ADAMDEC1, ADAP2, ADCY3, ADCY7, ADGRE2, ADGRE5, ADISSP, ADORA2B, ADORA3, ADPGK, ADPRH, AFF3, AFG1L, AGO2, AGTPBP1, AHR, AIF1, AIM2, AKAP13, AKIRIN2, AKNA, AKR1B1, ALCAM, ALDH3B1, ALOX15, ALOX15B, ALOX5, ALOX5AP, ALPK1, ALPK3, AMPD2, AMPD3, ANK1, ANKRD11, ANKRD12, ANKRD22, ANKRD33B, ANKRD37, ANKRD44, ANP32A, ANP32B, ANXA1, ANXA11, ANXA2, ANXA5, AOAH, AP1G2, AP1S3, AP2S1, AP3B1, APAF1, APBB1IP, APEX1, APH1B, APIP, APOBEC3A, APOBEC3C, APOBEC3G, APOBR, APOL3, APOL4, APPL1, APRT, AREG, ARF3, ARF5, ARF6, ARFGAP3, ARHGAP15, ARHGAP18, ARHGAP20, ARHGAP22, ARHGAP25, ARHGAP26, ARHGAP27, ARHGAP30, ARHGAP31, ARHGAP45, ARHGAP9, ARHGDIB, ARHGEF2, ARID3A, ARID5A, ARL11, ARL4C, ARL5A, ARL5B, ARL6IP5, ARL8B, ARPC1B, ARPC2, ARPC3, ARPC4, ARPC5, ARRB1, ARRB2, ARRDC1, ARRDC5, ASAH1, ASAP1, ASB2, ASCL2, ASPHD2, ATF3, ATF5, ATF7IP, ATG16L2, ATG3, ATG4C, ATOSB, ATP1B3, ATP2B1, ATP2C1, ATP5F1E, ATP5MC2, ATP5MG, ATP5PB, ATP6V0A2, ATP6V0D1, ATP6V1A, ATP6V1B2, ATP6V1F, ATP6V1H, ATP8B4, ATPAF2, ATXN10, ATXN3, AVPI1, AXL, B2M, B3GALT4, B3GNT7, B4GALT1, BACC1, BACH1, BAG3, BAK1, BANK1, BANP, BASP1, BATF3, BAX, BAZ1A, BBX, BCAS2, BCAT1, BCL10, BCL11A, BCL2, BCL2A1, BCL2L11, BCL2L14, BCL3, BCO2, BEND5, BHLHE40, BICD2, BID, BIK, BIN1, BIN2, BIRC3, BLOC1S2, BLOC1S6, BLVRA, BMP2K, BNIP2, BNIP3L, BORCS5, BORCS6, BRCA2, BRK1, BTBD1, BTBD19, BTF3, BTG1, BTLA, BTN2A2, BZW2, C10orf105, C11orf21, C16orf86, C17orf107, C19orf38, C1QA, C1QB, C1QBP, C1QC, C1orf162, C1orf54, C3AR1, C4orf33, C4orf46, C5AR1, C9orf72, CACNA1G, CACNA2D3, CACNA2D4, CACUL1, CALHM2, CALHM6, CALM2, CAMK1D, CAMK2D, CAP1, CAPG, CAPZA1, CAPZB, CARD16, CARD19, CARD8, CARD9, CASP1, CASP2, CASP4, CASP5, CASP9, CASS4, CAT, CATSPER1, CBFA2T3, CBFB, CBL, CBX6, CCDC112, CCDC146, CCDC57, CCDC6, CCDC88A, CCL17, CCL19, CCL22, CCL3, CCL3L3, CCL4L2, CCND3, CCNDBP1, CCNH, CCNI, CCR1, CCR2, CCR5, CCR7, CCRL2, CCSER1, CCT8, CD14, CD163, CD180, CD1A, CD1B, CD1C, CD1D, CD1E, CD207, CD226, CD244, CD300A, CD300C, CD300E, CD300LB, CD300LF, CD302, CD33, CD37, CD38, CD4, CD40, CD44, CD48, CD52, CD53, CD55, CD58, CD68, CD72, CD74, CD80, CD83, CD84, CD86, CD93, CDC37, CDC42, CDC42EP2, CDC42EP3, CDC42SE1, CDC42SE2, CDCP1, CDK2AP1, CDKN1A, CEACAM21, CEACAM3, CEACAM4, CEBPD, CELF2, CEP135, CEP170, CEP350, CEP68, CERS6, CFAP119, CFL1, CFLAR, CGAS, CHAF1A, CHD1, CHD9, CHKA, CHMP1B, CHORDC1, CHRNE, CHST11, CHST2, CIITA, CIMAP1B, CKLF, CKS2, CLEC10A, CLEC12A, CLEC1A, CLEC2B, CLEC4A, CLEC4D, CLEC4E, CLEC4F, CLEC5A, CLEC7A, CLEC9A, CLIC1, CLK1, CLN8, CLNK, CLNS1A, CMIP, CMTM3, CMTM6, CMTM7, CNDP2, CNEP1R1, CNN2, CNPY3, CNTRL, COL9A2, COMMD10, COMMD6, COMMD8, COMMD9, COMT, COPS3, COQ10B, CORO1A, CORO1B, CORO1C, CORO7, COTL1, COX4I1, COXFA4L3, CPED1, CPM, CPNE3, CPPED1, CPSF3, CPVL, CREB1, CREB5, CREBL2, CREM, CRIP1, CRLF3, CRTAM, CSF1R, CSF2RB, CSF3R, CSGALNACT2, CSK, CSNK1A1, CSRNP1, CST3, CST6, CST7, CSTA, CTBP2, CTDNEP1, CTNNBIP1, CTNNBL1, CTSB, CTSC, CTSH, CTSS, CTSZ, CTTNBP2NL, CX3CR1, CXCL10, CXCL11, CXCL16, CXCL8, CXCL9, CXCR4, CYB561A3, CYB5R4, CYBA, CYLD, CYP2S1, CYRIA, CYRIB, CYSLTR2, CYTH1, CYTH4, CYTIP, DAGLB, DAPK1, DAPP1, DBNL, DCAF7, DCK, DCLRE1B, DCP2, DCTN5, DCX, DDIT4, DDX21, DDX27, DDX5, DEF6, DEK, DENND1B, DENND1C, DENND3, DENND4A, DENND4B, DENND6B, DEPTOR, DFFB, DGKA, DHRS9, DHX15, DIMT1, DISC1, DLGAP3, DMXL1, DNAJA1, DNAJA4, DNAJB1, DNAJB14, DNAJB5, DNAJB6, DNAJC15, DNAJC4, DNAJC5B, DNASE1L3, DNM1L, DNMBP, DNMT1, DNTTIP2, DOCK10, DOCK2, DOCK5, DOCK8, DOK1, DOK2, DOK3, DPEP2, DPYSL2, DRAM1, DRAM2, DSE, DTNBP1, DUOX1, DUSP1, DUSP18, DUSP2, DUSP22, DUSP4, DUSP5, DYNC1LI1, E2F4, EAF2, EBI3, EDEM1, EEF1A1, EEF1B2, EEF1G, EEF2, EEIG2, EFHD2, EGR3, EGR4, EHBP1L1, EHF, EIF1, EIF2A, EIF2AK4, EIF2S1, EIF3A, EIF3D, EIF3E, EIF3F, EIF3G, EIF3H, EIF3K, EIF3L, EIF3M, EIF4A1, EIF4A3, EIF4E, EIF5, EIF5A, EIF5AL1, ELAVL4, ELF1, ELMO1, EMB, EMILIN2, EMP3, ENGASE, ENSA, ENTPD1, ENTPD7, EPB41L2, EPB41L3, EPSTI1, ERCC1, EREG, ERICH1, ERP44, ETF1, ETHE1, ETS2, ETV3, ETV6, EVI2A, EVI2B, EVL, EXOSC8, EXOSC9, EZH2, EZR, F13A1, FABP5, FAM110A, FAM111A, FAM117B, FAM78A, FAM89B, FAR1, FAR2, FAU, FBL, FBP1, FBXO33, FBXO34, FBXO6, FCAR, FCER1A, FCER1G, FCGR1A, FCGR2A, FCGR2B, FCGR3A, FCGRT, FCHO1, FCHSD2, FCN1, FERMT3, FES, FGD2, FGD3, FGD4, FGL2, FGR, FHL3, FHOD1, FIBP, FIG4, FILIP1L, FKBP15, FKBP1A, FKBP1B, FKBP5, FLI1, FLII, FLT3, FMN1, FMNL1, FMNL2, FNBP1, FNIP2, FNTA, FOSB, FOSL1, FOSL2, FOXN2, FOXN3, FPR1, FPR2, FPR3, FRG1, FRMD4B, FSCN1, FTCDNL1, FTH1, FUT7, FXYD5, FYB1, FZD1, FZD2, G0S2, G3BP2, GAA, GABARAP, GABARAPL2, GADD45B, GALNT3, GALNT7, GALR2, GAPT, GAS7, GBGT1, GBP1, GBP2, GBP4, GBP5, GCA, GCSAM, GDI2, GEM, GFRA2, GHRL, GIMAP2, GIMAP4, GIPR, GIT2, GLDN, GLIPR1, GLIPR2, GLRX, GLRX3, GM2A, GMFG, GMIP, GNA12, GNA13, GNA15, GNAI2, GNAI3, GNAQ, GNB4, GNG7, GNGT2, GNPTAB, GOLGA8R, GPAT3, GPATCH2L, GPBAR1, GPBP1, GPCPD1, GPR132, GPR137B, GPR141, GPR157, GPR183, GPR35, GPR65, GPR84, GPRIN3, GPSM3, GPX1, GRB2, GRIP1, GRK2, GRK3, GRN, GRSF1, GSAP, GSN, GSTM2, GSTP1, GTF2B, GTF2E2, GTF2F1, GTF2F2, GYG1, GZF1, H2AC25, H2AX, H3-3A, H3-3B, H3-5, HACD4, HAGHL, HAMP, HAPLN3, HAPSTR1, HAS1, HAUS1, HAUS2, HAUS4, HAVCR2, HBEGF, HCAR2, HCAR3, HCK, HCLS1, HCST, HDAC9, HEATR5B, HENMT1, HERPUD1, HGSNAT, HIC1, HIF1A, HIGD2A, HIPK3, HK1, HK2, HLA-B, HLA-C, HLA-DMA, HLA-DMB, HLA-DOA, HLA-DOB, HLA-DPA1, HLA-DPB1, HLA-DQA1, HLA-DQA2, HLA-DQB1, HLA-DQB2, HLA-DRA, HLA-DRB1, HLA-DRB5, HLA-E, HLA-F, HMGA1, HMGB2, HMGN1, HMOX1, HMSD, HNRNPA1, HNRNPA1L2, HNRNPC, HNRNPDL, HNRNPF, HNRNPM, HNRNPU, HNRNPUL1, HOOK3, HOXA9, HPS1, HPS3, HPS5, HRH2, HS3ST1, HSH2D, HSP90AA1, HSPA1A, HSPA6, HSPA8, HSPB1, HSPBAP1, HSPH1, HTR7, HTRA4, HVCN1, ICAM1, ICOSLG, ID2, IDH3A, IDO1, IDO2, IER3, IER5, IFI16, IFI30, IFI44L, IFIH1, IFNAR2, IFNGR1, IFNGR2, IGFLR1, IGSF6, IKBIP, IKZF1, IL10, IL10RA, IL10RB, IL12RB1, IL15, IL16, IL17RA, IL18, IL18BP, IL18R1, IL1B, IL1R2, IL1RN, IL27RA, IL4I1, IMPDH1, INIP, INPP4A, INPP5B, INPP5D, INPP5F, INSIG1, INTS10, IPMK, IQGAP1, IRAG2, IRAK2, IRAK3, IRAK4, IRF1, IRF2, IRF4, IRF7, IRF8, ISG20, ITGA4, ITGAM, ITGAX, ITGB2, ITGB7, ITPR1, ITPRIPL2, ITSN2, JAK2, JAML, JARID2, JDP2, JHY, JMJD1C, JOSD1, JPT1, JUNB, KAT8, KATNBL1, KBTBD8, KCNAB2, KCNC3, KCNE1, KCNK13, KCNK6, KCNMB1, KCNN4, KCNQ1, KCTD12, KDM1B, KDM2B, KDM4B, KDM5A, KDM6B, KDM7A, KHDRBS1, KIAA0513, KIAA0930, KIF16B, KIF2A, KIFC1, KLF4, KLF7, KLHL6, KLHL8, KMO, KPNA2, KYNU, LACC1, LACTB, LAIR1, LAMB3, LAMP3, LAMTOR1, LAMTOR3, LAP3, LAPTM5, LAT2, LCP1, LCP2, LDHB, LDLRAD3, LDLRAD4, LEPROTL1, LETMD1, LFNG, LGALS1, LGALS2, LGALS3, LGALS9, LILRA1, LILRA2, LILRA4, LILRA5, LILRB1, LILRB2, LILRB3, LILRB4, LIMD2, LIMK1, LIMS1, LIPA, LIPH, LITAF, LMBR1L, LMNB1, LMOD3, LONRF1, LOXL3, LPAR6, LPCAT2, LPXN, LRCH4, LRIF1, LRRC25, LRRCC1, LRRFIP1, LRRK1, LRRK2, LSM6, LSM7, LSM8, LSP1, LST1, LTA4H, LTB4R, LTC4S, LY75, LY86, LY9, LY96, LYL1, LYN, LYPD3, LYSMD2, LYZ, M6PR, MACC1, MACROH2A1, MACROH2A2, MAD1L1, MAFB, MAFF, MALT1, MAN2B1, MANBA, MAP2K1, MAP2K3, MAP3K2, MAP3K8, MAP4K1, MAP7D1, MAPK1IP1L, MAPKAPK3, MAPRE1, MARCKSL1, MAT2A, MB21D2, MBD2, MBNL1, MBOAT2, MBOAT7, MBP, MCEMP1, MCL1, MCM5, MCMBP, MCOLN2, MCTP1, MCUB, MDFIC, ME2, MED13L, MED28, MEF2A, MEF2C, MEFV, MEIKIN, METRNL, METTL21A, METTL9, MEX3B, MFNG, MFSD1, MFSD12, MGAT1, MICAL1, MICB, MIDEAS, MIF4GD, MILR1, MIMS1, MIS18BP1, MKRN1, MLKL, MMP12, MMP9, MNDA, MNMIP1, MOB1A, MOB1B, MOB3A, MOB3B, MPDU1, MPEG1, MPHOSPH6, MRC1, MRE11, MREG, MRPL18, MRPL3, MRPS6, MRTFA, MS4A14, MS4A4A, MS4A6A, MS4A7, MSR1, MSRA, MTHFD2, MTHFR, MTMR14, MTPN, MVB12B, MVP, MX1, MX2, MXD1, MYADM, MYB, MYCBP2, MYCL, MYD88, MYL11, MYL12A, MYO1E, MYO1F, MYO1G, MYO5A, MYO9B, MYOF, MZT1, N4BP2, N4BP2L1, NAAA, NABP1, NACA, NAF1, NAGA, NAGK, NAGPA, NAIP, NAMPT, NANS, NAP1L1, NAV1, NBEAL1, NBEAL2, NBN, NBPF14, NBPF19, NBPF26, NCF1, NCF2, NCF4, NCKAP1L, NCKAP5, NCKAP5L, NCOA4, NCR3LG1, NDE1, NDEL1, NDRG2, NEGR1, NEMF, NET1, NETO2, NFAM1, NFAT5, NFATC1, NFATC2IP, NFE2L2, NFE2L3, NFIL3, NFKB1, NFKB2, NFKBIA, NFKBID, NFKBIE, NFKBIZ, NIBAN1, NICOL1, NIN, NINJ1, NIPSNAP2, NIPSNAP3A, NLRC4, NLRP3, NME8, NMI, NOA1, NOD2, NOP53, NOPCHAP1, NOTCH2, NPC2, NPM3, NR4A1, NR4A2, NR4A3, NRARP, NRBF2, NRG1, NRGN, NRIP3, NRROS, NSA2, NSMAF, NUAK2, NUBP1, NUBPL, NUDT1, NUDT16, NUDT21, NUMB, NUP210, NUP214, NUP62, NUP93, NUP98, NXF1, OAS2, OAT, OAZ1, OAZ2, OGFR, OGFRL1, OLA1, OLR1, OPN3, ORAI2, OSBPL3, OSBPL8, OSCAR, OSER1, OSM, OSTF1, OTUD1, OTULINL, OXA1L, OXCT2, OXSR1, P2RX7, P2RY13, P2RY14, P2RY6, PABPC1, PABPC3, PABPC4, PACC1, PACS1, PACSIN2, PADI2, PADI4, PAK1, PAK2, PALD1, PAN3, PANK2, PAPOLG, PAPSS1, PAPSS2, PARM1, PARP11, PARVB, PARVG, PCBP1, PCBP2, PCF11, PCNX2, PCYOX1L, PDCD1LG2, PDCL3, PDE4A, PDE4B, PDE4DIP, PDE7A, PDGFB, PDZD7, PEA15, PEAK3, PELI1, PELI2, PER1, PFDN5, PFKFB3, PFN1, PGLS, PGM2, PHACTR1, PHF11, PHF19, PHF20, PHKB, PHLDA2, PHLDB3, PICALM, PID1, PIK3R5, PIK3R6, PILRA, PIM3, PIP4K2A, PIP4P2, PITPNA, PKIB, PKM, PKP2, PLA2G4A, PLA2G7, PLAC8, PLAGL1, PLAU, PLAUR, PLB1, PLBD1, PLCB2, PLCD1, PLD4, PLEK, PLEK2, PLEKHA2, PLEKHB2, PLEKHO1, PLEKHO2, PLIN3, PLK3, PLSCR1, PLXDC2, PLXNA1, PLXNC1, PMAIP1, PNP, PNPLA6, PNPLA8, PNRC1, PNRC2, POGLUT1, POLR1D, POLR1F, POLR2A, POMC, POU2F2, PPA1, PPA2, PPARD, PPIA, PPIF, PPIL3, PPM1F, PPM1J, PPM1K, PPM1M, PPM1N, PPP1CB, PPP1R10, PPP1R12A, PPP1R15A, PPP1R18, PPP1R3D, PPT1, PPTC7, PPY, PRAM1, PRCP, PRDM1, PREX1, PRKACB, PRKAR2B, PRKCB, PRKCD, PRKD3, PRMT2, PRMT2IP, PRMT9, PRNP, PRPF38B, PRPF40A, PRR11, PRR13, PRXL2C, PSAP, PSEN1, PSMA1, PSMA4, PSMA6, PSMB10, PSMB8, PSMB9, PSME1, PSME2, PSME3IP1, PSMG2, PSTPIP1, PSTPIP2, PTAFR, PTDSS1, PTEN, PTGER4, PTGIR, PTGS1, PTGS2, PTK2B, PTMA, PTP4A2, PTPN1, PTPN18, PTPN2, PTPN22, PTPN6, PTPN7, PTPRC, PTPRE, PTPRO, PTRHD1, PTX3, PWWP2B, PYCARD, QPCT, QTGAL, R3HDM4, RAB10, RAB11FIP1, RAB20, RAB29, RAB31, RAB32, RAB34, RAB38, RAB39A, RAB4B, RAB5A, RAB7A, RAB7B, RAB8A, RAB8B, RABGGTA, RAC1, RAC2, RACK1, RALA, RALB, RALGDS, RANBP2, RAP1A, RAP1B, RAP1GDS1, RAP2B, RAPGEF1, RARA, RASA4, RASGEF1B, RASGRF1, RASGRP3, RASGRP4, RASSF2, RASSF3, RASSF4, RASSF5, RB1, RBM25, RBM47, RBPJ, RCBTB2, RCC2, RCOR1, RCSD1, REC8, REEP4, REL, RELB, RELT, RETN, REV3L, RFTN1, RFX5, RGCC, RGS1, RGS10, RGS18, RGS19, RGS2, RHBDF2, RHOA, RHOF, RHOG, RHOQ, RILPL2, RIN3, RIOX1, RIPK2, RIPOR2, RLF, RNASE2, RNASE6, RNASEH2B, RNASEK, RNASET2, RNF13, RNF130, RNF135, RNF138, RNF144B, RNF145, RNF149, RNF166, RNF175, RNF213, RNH1, RNMT, RNPEP, ROBO3, ROCK1, ROGDI, RPA2, RPIA, RPL10A, RPL11, RPL12, RPL13, RPL13A, RPL14, RPL15, RPL17, RPL18, RPL18A, RPL19, RPL21, RPL22, RPL23, RPL23A, RPL24, RPL26, RPL27, RPL27A, RPL28, RPL29, RPL3, RPL31, RPL32, RPL34, RPL35, RPL35A, RPL36, RPL37, RPL37A, RPL4, RPL41, RPL5, RPL6, RPL7, RPL7A, RPL9, RPLP2, RPS10, RPS11, RPS12, RPS13, RPS14, RPS15, RPS15A, RPS16, RPS17, RPS18, RPS19, RPS2, RPS20, RPS21, RPS23, RPS24, RPS25, RPS27, RPS27A, RPS28, RPS29, RPS3, RPS3A, RPS5, RPS6, RPS6KA1, RPS6KA4, RPS7, RPS8, RPS9, RPSA, RRAD, RSAD2, RSL1D1, RSL24D1, RSRP1, RTF2, RTN1, RTRAF, RUBCNL, RUFY3, RUMY1, RUNX1, RUNX2, RUNX3, RYBP, RYR1, S100A10, S100A11, S100A4, S100A6, S100B, S100Z, SAAL1, SAMD8, SAMD9L, SAMHD1, SAMSN1, SAP25, SAP30, SARAF, SATB1, SBNO1, SCAF11, SCAMP2, SCARF1, SCIMP, SCIN, SCLT1, SCNM1, SCRN1, SDCBP, SDCCAG8, SDE2, SDR42E2, SDS, SEC11A, SEC14L1, SEC23B, SECTM1, SEL1L3, SELL, SELPLG, SEMA4A, SEMA4D, SEMA7A, SERP1, SERPINB1, SERPINB6, SERPINB8, SERPINB9, SERTAD2, SESN1, SET, SETDB2, SFR1, SFT2D1, SFT2D2, SGK1, SGK3, SGMS2, SH2B2, SH2B3, SH3BGRL3, SH3BP1, SH3BP5, SH3TC1, SHKBP1, SHOC2, SHTN1, SIDT1, SIGLEC10, SIGLEC12, SIGLEC14, SIGLEC5, SIGLEC7, SIGLEC9, SINHCAF, SIPA1L1, SIRAL2, SIRPA, SIRPB2, SIRT1, SKAP2, SKIL, SLA, SLAMF7, SLAMF8, SLAMF9, SLC11A1, SLC12A3, SLC12A9, SLC15A3, SLC16A3, SLC16A6, SLC1A3, SLC1A5, SLC20A1, SLC24A4, SLC25A19, SLC25A24, SLC25A36, SLC25A37, SLC2A3, SLC2A6, SLC31A2, SLC35E4, SLC38A1, SLC3A2, SLC41A2, SLC43A2, SLC46A2, SLC46A3, SLC5A3, SLC66A3, SLC6A6, SLC71A2, SLC75A1, SLC7A1, SLC7A5, SLC7A7, SLC8A1, SLC8B1, SLC9A9, SLCO4A1, SLCO5A1, SLX1A, SMAP2, SMARCA2, SMARCA5, SMARCC1, SMCO4, SMDT1, SMNDC1, SNAI1, SNAI3, SNAP23, SNAPC2, SNCA, SNN, SNRNP40, SNRPA, SNX10, SNX2, SNX20, SNX29, SNX3, SNX30, SNX5, SNX6, SNX8, SNX9, SOAT1, SOCS3, SOCS4, SOD2, SP110, SP140, SPAG7, SPART, SPCS3, SPDYA, SPECC1, SPG21, SPHK1, SPI1, SPIB, SPIDR, SPINT1, SPINT2, SPN, SPNS1, SPNS3, SPOP, SPOPL, SPTLC2, SQOR, SRC, SRGAP1, SRGAP2, SRGAP2B, SRGAP2C, SRGN, SRI, SRP72, SRR, SRRM1, SRSF3, SRSF7, ST14, ST18, ST3GAL5, ST3GAL6, ST8SIA4, STAC3, STARD3NL, STAT1, STAT5A, STK10, STK17B, STK32C, STK38L, STK4, STX11, STX12, STX18, STX3, STX4, STX6, STX7, STXBP2, STXBP3, SUCLA2, SULF2, SUMO3, SUSD3, SUSD6, SVBP, SWAP70, SYK, SYNE3, SYNGR2, SYNJ1, TACC1, TACSTD2, TAF10, TAF4B, TAF7, TAGAP, TAGLN2, TAMALIN, TANK, TAOK3, TAP1, TAP2, TATDN3, TAX1BP3, TBC1D1, TBC1D22A, TBC1D8, TBC1D9, TBCB, TBXAS1, TCF25, TCHH, TCIRG1, TCOF1, TCP11L1, TENT2, TENT4B, TES, TET2, TFDP1, TFEB, TFEC, TGFB1, TGFBI, TGIF1, TGIF2, THAP2, THBD, THEMIS2, THG1L, THOC6, THOC7, THRAP3, THYN1, TIAM1, TIFAB, TIGAR, TIPARP, TIPE2, TLE3, TLN1, TLR1, TLR10, TLR2, TLR4, TLR5, TLR6, TM6SF1, TMC6, TMC8, TMCC3, TMED3, TMEM106A, TMEM107, TMEM109, TMEM120B, TMEM131, TMEM154, TMEM156, TMEM165, TMEM170A, TMEM217, TMEM236, TMEM243, TMEM273, TMEM39A, TMEM71, TMEM8B, TMEM9B, TMOD1, TMSB10, TMX1, TNF, TNFAIP2, TNFAIP3, TNFAIP6, TNFAIP8, TNFRSF10B, TNFRSF14, TNFRSF1B, TNFSF12, TNFSF13B, TNFSF15, TNIP2, TNNI2, TOMM34, TOP3A, TOR2A, TOR3A, TP53, TP53BP2, TPK1, TPM3, TPM4, TPMT, TPP1, TPT1, TRA2B, TRABD, TRABD2A, TRAF1, TRAF3, TRAF3IP3, TRAF5, TRAF7, TRAFD1, TRAPPC1, TRAPPC11, TREM1, TREM2, TRERF1, TRH, TRIM22, TRIM38, TRIM69, TRIP10, TRIT1, TRMT1, TRPS1, TRPV2, TSPAN2, TSPAN32, TSPAN33, TSPO, TSPOAP1, TSPYL5, TTC19, TTF2, TTYH2, TUBA1A, TUBA1B, TUBA1C, TUBB6, TVP23A, TWF2, TXLNB, TXN, TYK2, TYMP, TYROBP, U2AF1L4, UBA52, UBAC2, UBASH3B, UBC, UBE2D1, UBE2D3, UBE2E1, UBE2E2, UBE2F, UBE2I, UBE2L6, UBE2R2, UBL7, UBLCP1, UBXN1, UBXN11, UCP2, UNC119, UNC13D, UNC93B1, UPP1, UQCRC2, USP10, USP15, USP3, USP32, USP4, USP53, UST, UTF1, UTS2, UVRAG, VAC14, VAMP8, VASH1, VASP, VAV1, VAV3, VDAC2, VDR, VHL, VIM, VMA22, VMO1, VOPP1, VPS13C, VPS26A, VPS29, VPS35, VPS41, VRK1, VRK2, VSIR, WAPL, WARS1, WASF2, WDFY2, WDFY4, WDR1, WDR33, WDR41, WIPF1, WNT5B, WSB1, WTAP, XCR1, XRCC6, XXYLT1, XYLT1, YBX1, YBX3, YIF1B, YJU2, YPEL4, YPEL5, YWHAB, YWHAH, ZBTB1, ZBTB46, ZC3H12A, ZC3H12C, ZC3H18, ZC3H7A, ZC3HAV1, ZDHHC24, ZDHHC7, ZEB2, ZFAND2A, ZFAND5, ZFP36, ZFYVE16, ZGLP1, ZMIZ1, ZMIZ2, ZMYND15, ZNF106, ZNF124, ZNF250, ZNF267, ZNF277, ZNF296, ZNF331, ZNF350, ZNF366, ZNF385A, ZNF467, ZNF516, ZNF562, ZNF581, ZNF703, ZNF710, ZNF846, ZNF880, ZNF90, ZSWIM6, ZSWIM7, ZUP1, ZYX

Column: Data_Sheet_2.xlsx-Table_S4-Unnamed_9
Caption: (Ishigaki et al., 2020). The details of the two GWAS data are provided in **Supplementary Table 1**  Click here for additional data file
Genes (1659): AAK1, AARD, ABCA2, ABCB1, ABCB5, ABCD2, ABHD12B, ABHD15, ABHD17A, ABHD17B, ABHD3, ABI3, ABLIM1, ACAP1, ACD, ACR, ACSS1, ADA, ADAM8, ADAMTS16, ADAMTS17, ADCY7, ADGRE5, ADGRF3, ADGRG1, ADGRG3, ADGRG5, ADORA2A, ADRB1, ADRB2, ADSS2, AGAP2, AGK, AGO2, AGPAT4, AGTPBP1, AHSA1, AK5, AKAP13, AKAP5, AKIRIN1, AKNA, ALOX5AP, AMD1, ANKRD12, ANKRD13D, ANKRD28, ANKRD30A, ANKRD34A, ANKRD37, ANKRD44, ANXA1, ANXA2R, AOAH, AP1G2, AP1S3, AP4B1, APBA2, APBB1IP, APOBEC3C, APOBEC3D, APOBEC3G, APOBEC3H, APOBR, APOL6, ARAP2, AREG, ARF6, ARFGAP2, ARG2, ARHGAP15, ARHGAP25, ARHGAP30, ARHGAP45, ARHGAP9, ARHGDIB, ARHGEF1, ARHGEF19, ARHGEF2, ARHGEF3, ARID3B, ARID4B, ARID5A, ARIH1, ARK2C, ARL14EPL, ARL4A, ARL4C, ARL6IP5, ARPC2, ARPC5L, ASB2, ASCL2, ASF1A, ASTE1, ATF7IP, ATG16L1, ATG2A, ATG4D, ATG9B, ATL1, ATM, ATP10A, ATP1A3, ATP2A1, ATP2A3, ATP8A1, ATP8B4, ATXN7, ATXN7L2, AUTS2, AXIN1, B3GALT4, B3GAT1, B3GNT7, B4GALT1, B4GALT4, B4GALT5, BAALC, BACH2, BAG3, BANP, BAZ1A, BBC3, BCAN, BCAS2, BCAS4, BCL11B, BCL2, BCL9L, BCO2, BCR, BDKRB1, BEGAIN, BFSP1, BHLHE40, BIN1, BIN2, BLM, BMAL1, BMP7, BMP8B, BNC2, BORCS5, BORCS6, BPGM, BRD1, BRD2, BRD7, BRMS1L, BTBD7, BTG1, BTG2, BTN2A2, BTN3A1, BTN3A2, BTN3A3, BUB3, BZW1, C11orf21, C11orf86, C12orf75, C16orf54, C17orf107, C19orf84, C1QTNF4, C1orf21, C1orf56, C21orf91, C2CD4D, C2orf15, C8orf89, C9orf78, CA7, CAAP1, CABIN1, CACNA2D2, CACNB1, CACYBP, CALM1, CAMK4, CAMTA2, CARD11, CARD14, CARD8, CARMIL2, CARMIL3, CARNS1, CASP10, CASP3, CASP4, CASP8, CASS4, CASZ1, CATSPER1, CATSPER3, CBFB, CBLB, CBLN3, CBX6, CBX7, CCDC102A, CCDC117, CCDC12, CCDC136, CCDC141, CCDC184, CCDC187, CCDC32, CCDC69, CCDC85B, CCDC88B, CCDC88C, CCDC97, CCL4, CCL4L2, CCL5, CCND2, CCND3, CCNDBP1, CCNH, CCNJL, CCR5, CCSER2, CCT4, CD160, CD2, CD226, CD244, CD247, CD2BP2, CD300A, CD37, CD3D, CD3E, CD3G, CD44, CD48, CD5, CD52, CD53, CD55, CD6, CD69, CD7, CD70, CD83, CD8A, CD8B, CD96, CDADC1, CDC42BPG, CDC42EP3, CDC42SE1, CDC42SE2, CDCA4, CDH20, CDHR1, CDK17, CDKL4, CDKN1B, CDKN2AIP, CDKN2D, CEBPZ, CELA3B, CELF2, CEMIP2, CENPK, CEP126, CEP78, CERS5, CFAP157, CFAP210, CFLAR, CGAS, CHCHD7, CHD1, CHD2, CHD3, CHI3L2, CHIC2, CHMP1B, CHORDC1, CHRNA10, CHRNE, CHST10, CHST11, CHST12, CIMIP2B, CIRBP, CKLF, CKMT2, CLASP1, CLCF1, CLDND1, CLEC2B, CLEC2D, CLEC4C, CLIC3, CLIC5, CLK1, CLK4, CLMP, CLNK, CMC1, CMTM1, CMTM3, CMTR2, CNBD2, CNN2, CNOT2, CNOT6L, CNR2, COL13A1, COL23A1, COLGALT2, COLQ, COMMD6, COQ10B, CORO1A, CORO7, COX6B2, CPNE7, CRACR2A, CRBN, CREM, CRIP1, CRLF3, CRTAM, CRTC2, CRY1, CRYBB2, CSF2, CSF3, CSK, CSKMT, CSNK1D, CSNK1G2, CSRNP1, CST7, CTBP2, CTDP1, CTF1, CTRL, CTSW, CWC25, CWF19L2, CX3CR1, CXCR1, CXCR2, CXCR4, CXCR6, CYB561D1, CYB5B, CYCS, CYFIP2, CYLD, CYRIB, CYSLTR2, CYTH1, CYTH4, CYTIP, DBF4, DBNDD2, DCLK3, DCT, DCTN6, DDB2, DDIT4, DDX24, DDX27, DDX4, DDX5, DDX6, DEDD2, DEF6, DEFB126, DEGS2, DENND1C, DENND2D, DENND4A, DFFB, DGKD, DGKZ, DHX8, DIDO1, DIP2A, DLEC1, DLX2, DMRT1, DMRTC2, DNAJA1, DNAJA4, DNAJB1, DNAJB14, DNAJB4, DNAJB6, DNAJC25-GNG10, DNAJC27, DNASE1L2, DNTTIP2, DOCK10, DOCK8, DOK1, DOK2, DPF2, DPF3, DPH1, DPPA5, DRAXIN, DRC2, DTHD1, DUSP10, DUSP11, DUSP18, DUSP2, DUSP5, DUSP8, DYDC1, DYRK1B, E2F7, EAPP, ECD, EDRF1, EEF1A1, EEF1G, EFHD2, EFNA5, EHD1, EIF1AD, EIF3C, EIF3G, EIF4A2, EIF5, EIF5A2, ELF1, ELMO2, ELOVL4, ELOVL5, EMB, EMP3, EMSY, ENC1, ENDOU, ENPP5, EOMES, EP300, EPB42, EPC1, EPG5, EPHX4, EPYC, ERCC5, ERFE, ERMN, ERV3-1, ETS1, EVA1C, EVC2, EVI2A, EVI2B, EVL, EZH2, EZR, F2RL2, FAM107B, FAM110A, FAM117A, FAM133B, FAM167A, FAM177A1, FAM209A, FAM209B, FAM217B, FAM24B, FAM43A, FAM53B, FAS, FASLG, FAXC, FBXO33, FBXO34, FCGR3A, FCGR3B, FCHSD1, FCMR, FCRL3, FCRL6, FEZ1, FGD3, FGF22, FGF4, FGF9, FGFBP2, FGFR1OP2, FGR, FHAD1, FHL3, FKBP4, FLI1, FLT3LG, FMNL1, FNBP1, FNDC9, FOSB, FOSL2, FOXD1, FOXG1, FOXJ1, FOXL1, FOXO6, FRG1, FSD1, FUS, FXYD5, FXYD7, FYN, FZD8, G3BP2, GABARAPL1, GABPB1, GALNT10, GALNT3, GALNT6, GARIN2, GAS1, GATA3, GATAD2A, GBP3, GBP5, GCC2, GCH1, GCSAM, GFAP, GFI1, GFOD1, GGA1, GGTLC1, GHRL, GIMAP1, GIMAP2, GIMAP4, GIMAP6, GIMAP7, GINS4, GIPR, GK5, GLB1L2, GLCCI1, GLIPR1, GLIPR2, GLMN, GLS, GLTP, GMEB2, GMFG, GMIP, GNAL, GNG2, GNGT2, GNL3, GNLY, GNPDA2, GNPTAB, GOLGA7B, GOLGA8N, GOLGA8Q, GOLGA8R, GPATCH8, GPBP1, GPN1, GPR132, GPR141, GPR171, GPR18, GPR35, GPR65, GPR68, GPRIN2, GPRIN3, GPS2, GPSM3, GRAMD2B, GRAP2, GRIK4, GRK2, GRK6, GSAP, GSC, GSTM2, GSTP1, GTF2B, GTF3C1, GTPBP1, GTPBP8, GUCY2D, GXYLT1, GYG1, GYPC, GZMA, GZMB, GZMH, GZMK, GZMM, H1-10, H1-4, H1-5, H2AC13, H2AX, H2BC13, H2BC26, H2BC9, H3-3B, H3-5, H3C12, H4C16, H4C2, H4C9, HASPIN, HAUS3, HAVCR1, HAVCR2, HBA1, HBA2, HBB, HBQ1, HCLS1, HCST, HECA, HELB, HEMGN, HENMT1, HERPUD2, HES2, HHIP, HIC1, HIPK1, HIVEP2, HLA-A, HLA-B, HLA-C, HLA-E, HLA-F, HMGB2, HNRNPA0, HNRNPA1, HNRNPA1L2, HNRNPDL, HNRNPUL1, HOPX, HORMAD1, HOXA10, HOXB2, HOXB4, HOXC5, HOXC6, HPDL, HS3ST3B1, HSD3B1, HSH2D, HSP90AA1, HSP90AB1, HSPA1A, HSPA1B, HSPA1L, HSPA4, HSPA6, HSPA8, HSPD1, HSPE1, HSPH1, IBA57, ICA1L, ICAM2, ICAM3, ID2, IDI1, IER2, IFFO2, IFI16, IFITM1, IFITM2, IFNG, IFNL1, IFRD1, IGF2BP1, IKZF1, IKZF2, IKZF3, IKZF5, IL10RA, IL12RB1, IL12RB2, IL16, IL17C, IL18R1, IL18RAP, IL21R, IL23R, IL26, IL27RA, IL2RB, IL4, IL4R, IL5RA, IL7R, ING3, INPP5B, INPP5D, INPP5K, INSL3, INTS4, INTS6, INTS9, IP6K1, IPCEF1, IQGAP1, IQUB, IRAG2, IRAK4, IRF1, IRF2BPL, IRF4, IRF8, IRF9, ISG15, ISG20, ISG20L2, ISY1, ITFG2, ITGA4, ITGAE, ITGAL, ITGB2, ITGB7, ITK, ITPKB, ITPR3, ITPRIPL1, IVNS1ABP, IZUMO1, IZUMO4, JAK3, JAKMIP1, JAKMIP2, JAZF1, JHY, JMJD6, JMJD7-PLA2G4B, JOSD1, JUND, KANSL2, KAT6A, KBTBD4, KCNA3, KCNAB2, KCNJ12, KCNK12, KCNQ5, KCP, KCTD10, KDM2A, KDM2B, KDM4C, KDM5A, KDM6B, KIF19, KIF1A, KIF21B, KIF24, KIR2DL1, KIR2DL3, KIR2DL4, KIR3DL1, KIR3DL2, KLF2, KLF3, KLHDC4, KLRB1, KLRC1, KLRC2, KLRC3, KLRC4, KLRD1, KLRF1, KLRG1, KLRK1, KMT2E, KMT5C, KPNA2, KRT13, KRT6A, KRT6B, KRT81, KRT85, KRT86, LAG3, LAIR2, LASP1NB, LAT, LAT2, LAX1, LBH, LCK, LCN1, LCN8, LCP1, LDLRAD4, LEPROTL1, LETM2, LFNG, LGALS12, LGALS9B, LGALS9C, LGR6, LHFPL4, LIF, LIMD2, LINGO2, LINS1, LIPE, LITAF, LMBR1L, LMNA, LMNB1, LMNB2, LMOD3, LNPEP, LOC102724594, LPAR2, LPAR5, LPCAT1, LPIN1, LPXN, LRBA, LRIF1, LRP8, LRRC56, LRRC70, LRRC8C, LRRFIP1, LRRN3, LSP1, LTA, LTK, LUZP1, LUZP2, LY6D, LY6E, LY75, LY9, LYAR, LYG1, LYSMD2, LYST, LZTFL1, MADD, MAFF, MAK16, MAP1LC3B, MAP2K3, MAP2K7, MAP3K8, MAP4K1, MAP9, MAPK1, MAPK13, MAPK8IP3, MAPRE2, MARK2, MAST3, MATK, MATN1, MAX, MAZ, MBD5, MBNL1, MBP, MCL1, MCOLN2, MCTP2, MED12L, MED15, MED17, MED31, MED6, MEGF11, MEI1, METRNL, METTL9, MEX3B, MEX3C, MFNG, MGAT3, MGAT4A, MIB2, MICA, MICAL2, MICB, MIDEAS, MKNK2, MLC1, MLF1, MLLT11, MMP16, MMP23B, MOB3A, MOB4, MORN3, MPIG6B, MPP7, MPZL3, MRGPRX2, MRPL10, MRPL18, MRPS6, MS4A6E, MSL2, MSX2, MTF1, MTFP1, MTHFD2, MUC12, MVD, MXD1, MYADM, MYBL1, MYCBPAP, MYL11, MYL12A, MYO1F, MYO1G, MYOM2, MYT1L, N4BP1, N4BP2L1, N4BP2L2, N4BP3, NAA16, NAALADL1, NABP1, NAF1, NAP1L4, NAP1L5, NATD1, NBEAL2, NCALD, NCAM1, NCOR1, NCR1, NCR3, NCR3LG1, NDEL1, NECAP1, NEU1, NF2, NFAT5, NFATC1, NFATC2, NFE2, NFE2L2, NFKB1, NFKB2, NFKBIB, NFKBID, NHLRC4, NIBAN1, NIPAL3, NKD2, NKG7, NLRC3, NLRC5, NME8, NMUR1, NOG, NOP53, NOP58, NPIPB11, NPIPB4, NPTX1, NPTXR, NPY5R, NR4A1, NR4A2, NR4A3, NRF1, NRG2, NT5C3A, NTNG2, NUCLEOLIN, NUP98, NXF1, NXT1, NYAP2, OASL, OAZ1, OCA2, ODF2L, OGA, OPCML, OR51B4, ORAI1, OSBPL5, OSBPL7, OSTF1, OTUD7A, OTULIN, OTULINL, OXCT2, P2RX2, P2RX5, P2RX6, P2RY11, PAFAH1B1, PAFAH2, PAK6, PAPOLA, PAPPA, PAQR6, PARD6A, PARP15, PARP8, PARVG, PATL2, PAXX, PBX4, PCBP1, PCDHA10, PCED1B, PCID2, PCNX4, PCP2, PCSK7, PDCD1, PDCD4, PDE4A, PDE4B, PDE4D, PDE7A, PEAK3, PER1, PER2, PFN1, PGAP1, PGBDF, PHF1, PHF20, PHF24, PHTF1, PIK3CD, PIK3CG, PIK3IP1, PIK3R1, PILRB, PIM1, PIP4K2A, PITPNC1, PLA2G2C, PLAAT2, PLAAT4, PLAC8, PLCB2, PLCH2, PLCL2, PM20D1, PMAIP1, PNP, PNRC1, PNRC2, POFUT4, POLB, POLR1F, POLR2A, POLR3D, POMC, POTEI, PPDPF, PPHLN1, PPM1K, PPP1R15A, PPP1R16B, PPP1R18, PPP1R2, PPP1R3D, PPP2CA, PPP2R2B, PPP2R5C, PPP3CC, PRCD, PRDM1, PRDM11, PRDM2, PREP, PRF1, PRKACB, PRKCB, PRKCG, PRKCH, PRKCQ, PRKD2, PRKD3, PRMT2, PRMT9, PROK2, PRPF38A, PRPF38B, PRPH, PRR5, PRR5L, PRR7, PRSS22, PRSS23, PRSS50, PRSS57, PRXL2C, PSPN, PSTPIP1, PTCH1, PTF1A, PTGDR, PTGDS, PTGER1, PTGER2, PTGER4, PTK2B, PTP4A2, PTPN12, PTPN18, PTPN2, PTPN22, PTPN4, PTPN7, PTPRC, PTPRE, PTTG2, PVRIG, PWWP2B, PXN, PYHIN1, R3HDM4, RAB11FIP1, RAB11FIP5, RAB21, RAB27A, RAB27B, RAB29, RAB2B, RAB36, RAB37, RAB43, RAB8B, RABEP2, RABGAP1L, RAC2, RAET1G, RALGAPA1, RALGDS, RANBP2, RANGAP1, RAP1B, RAP1GAP2, RARA, RARG, RASA2, RASA3, RASAL3, RASGEF1A, RASGRP1, RASGRP2, RASL10A, RASSF1, RASSF5, RAVER1, RBL2, RBM12, RBM14, RBM14-RBM4, RBM15, RBM23, RBM38, RBM39, RBM48, RBM8A, REEP2, REEP4, REL, RELB, RELT, REM2, RFPL2, RFX1, RFXAP, RGCC, RGL4, RGS2, RGS9, RHEBL1, RHOF, RHOG, RHOH, RIGI, RIN3, RIPK2, RIPK3, RIPOR2, RLN1, RNF115, RNF125, RNF138, RNF139, RNF145, RNF166, RNF168, RNF6, RNMT, RNPS1, ROPN1L, RORA, RORB, RPAIN, RPEL1, RPL13A, RPL17, RPL21, RPL26, RPL27A, RPL28, RPL31, RPL34, RPL36AL, RPLP2, RPS15A, RPS19, RPS21, RPS26, RPS27, RPS27A, RPS29, RPS3, RPS3A, RPS6, RPS6KA1, RPS6KA5, RPSA, RSBN1, RSRP1, RTL6, RTP5, RUBCN, RUNX2, RUNX3, S100A4, S100B, S1PR2, S1PR4, S1PR5, SACM1L, SAG, SAMD3, SAMD9, SAMSN1, SAP18, SARAF, SATB1, SBK1, SCLT1, SCML4, SCN3B, SCX, SDR42E2, SEC14L5, SELENOK, SELENOW, SELPLG, SEMA4D, SEMA7A, SERPINB9, SERTAD1, SEZ6, SFI1, SGSM1, SH2D1B, SH2D2A, SH2D3A, SH3BGRL3, SH3BP1, SHISAL2A, SIDT1, SIK3, SIRAL2, SIRT2, SIX2, SKAP1, SKI, SKIL, SLA, SLA2, SLAIN1, SLAMF6, SLAMF7, SLBP, SLC13A2, SLC14A1, SLC15A4, SLC16A3, SLC17A7, SLC1A5, SLC1A6, SLC25A12, SLC29A2, SLC2A3, SLC34A3, SLC35E1, SLC38A1, SLC44A2, SLC46A2, SLC4A10, SLC5A1, SLC5A3, SLC6A17, SLC6A4, SLC71A1, SLC7A1, SLC7A5, SLC7A6, SLC9A1, SLC9B1, SLCO4C1, SLFN12L, SLFN13, SLFN5, SLX1B, SMAD7, SMAP2, SMCHD1, SMNDC1, SMPD3, SNAI3, SNAPC2, SNRK, SNTB2, SNURF, SNX20, SOCS1, SORL1, SP100, SP110, SP140, SPAG8, SPART, SPATA13, SPATA2, SPATA2L, SPATC1, SPEF2, SPN, SPNS3, SPOCK2, SPON1, SPON2, SPRR1B, SPRR3, SPSB3, SPTY2D1, SRGN, SRRT, SRSF2, SRSF3, SRSF5, SRSF7, SSBP4, SSH1, ST3GAL5, ST6GALNAC6, ST8SIA4, ST8SIA6, STAP1, STARD3NL, STARD4, STAT4, STIP1, STK10, STK17A, STK17B, STK32B, STK39, STK4, STN1, STRAP, STX11, STYK1, SUN2, SUPT3H, SUPV3L1, SVOPL, SYCP3, SYNE1, SYNE2, SYNGR1, SYNGR3, SYT11, SYT5, SYTL1, SYTL2, SYTL3, TAF1D, TAF7, TAFA1, TAGAP, TAGLN2, TANK, TAP1, TAP2, TAS2R14, TBC1D10B, TBC1D10C, TBC1D19, TBC1D31, TBCC, TBPL1, TBX1, TBX21, TC2N, TCAF2, TCF25, TCF7, TCP1, TDG, TDP1, TDRD15, TENT4B, TENT5C, TERF2IP, TES, TESC, TESPA1, TEX29, TG, TGFB1, TGFBR3, TGIF2, TH, THAP2, THEMIS, TIFA, TIGIT, TIPARP, TLE3, TLE4, TLE5, TLR10, TMC6, TMC8, TMEM120B, TMEM131L, TMEM151A, TMEM156, TMEM216, TMEM217, TMEM225B, TMEM229B, TMEM240, TMEM243, TMEM63C, TMEM71, TMEM81, TMIGD2, TNFAIP3, TNFRSF18, TNFRSF1B, TNFRSF9, TNFSF14, TNFSF9, TNS4, TOGARAM2, TOPORS, TOR1A, TOX, TOX2, TPBGL, TPGS1, TPH1, TPRG1, TRA2A, TRA2B, TRABD2A, TRAF1, TRAF3IP3, TRAF5, TRAF6, TRAPPC10, TRAT1, TREML2, TRERF1, TRH, TRIM22, TRIM34, TRIM39, TRIM46, TRIM59, TRIM61, TRIM62, TRIR, TRMO, TRPC3, TRPV3, TSEN54, TSKS, TSPAN2, TSPAN32, TSPAN5, TSPOAP1, TSPYL1, TSPYL4, TTC16, TTC39B, TTLL10, TTLL3, TTN, TUBA1A, TUBA4A, TUBB1, TUBB4B, TXK, TXNIP, UAP1, UBALD2, UBASH3A, UBASH3B, UBB, UBE2B, UBE2D3, UBE2I, UBE2S, UBR1, UBXN10, UCP2, UCP3, UIMC1, ULBP1, ULBP2, UNC13C, UNC13D, UNC45B, UNC5C, UNC79, UPP1, UROC1, USP28, USP36, USP44, UST, UTS2, VAMP1, VAMP2, VASP, VAV1, VAV3, VCPKMT, VILL, VIPR2, VPS26C, VPS37B, VSTM2L, WBP11, WDR35, WDR37, WDR47, WHAMM, WHRN, WIPF1, WIPF3, WNT10A, WNT10B, XCL1, XCL2, XYLT1, YAF2, YPEL1, YPEL5, YRDC, YTHDC1, YWHAZ, ZAP70, ZBTB1, ZBTB4, ZBTB43, ZBTB49, ZC3H12A, ZC3HAV1, ZDBF2, ZEB2, ZFAND2A, ZFP36, ZFP36L2, ZFP57, ZFYVE28, ZMAT4, ZNF132, ZNF14, ZNF184, ZNF20, ZNF222, ZNF230, ZNF236, ZNF26, ZNF266, ZNF273, ZNF276, ZNF280A, ZNF296, ZNF319, ZNF331, ZNF35, ZNF350, ZNF394, ZNF419, ZNF430, ZNF431, ZNF440, ZNF443, ZNF445, ZNF483, ZNF487, ZNF490, ZNF493, ZNF496, ZNF506, ZNF519, ZNF540, ZNF569, ZNF570, ZNF571, ZNF575, ZNF578, ZNF586, ZNF589, ZNF600, ZNF620, ZNF667, ZNF669, ZNF683, ZNF69, ZNF699, ZNF701, ZNF708, ZNF791, ZNF793, ZNF80, ZNF808, ZNF816, ZNF823, ZNF827, ZNF829, ZNF831, ZNF836, ZNF853, ZSCAN10, ZSWIM4
